Gene lists read by software from the paper's tables and supplementary files (Rummagene). Names were converted to human gene symbols, whatever the organism studied; row order is not kept.

Genes (10): ATP5PF, F10, F11, F12, F2, F3, F5, F7, F8, F9
Column: BMRI2024-7877265.nxml-Table_2-Unnamed_0

Paper: PMC11458308
